Source: Rummagene, which extracts columns of genes from supplementary tables. Genes are given as human symbols even where the study used another organism, and not in the table's order.

Genes (47): SF3B1 MAGEC3 PSMC6 XPNPEP3 GFRA2 AMPD1 WBP11 RPS12 SNURF MAGOHB SMC2 MYCBP2 SSRP1 TSG101 NUMBL ANAPC11 OR1N2 NUDT10 CXCR6 ALG13 RPS15 PSMC2 NUDT11 POLR2A FUBP1 SNU13 CD163 TOP2A SNRPB GTF2F1 SNRPN RAB35 SF3A2 TUBGCP3 NAA38 SNRPF PPP2CA FOXB1 LSM5 POLR2J ETNK1 PHF5A ZZEF1 EGFLAM HGS MCM7 PSMD12
Column: elife-23268-supp1.xlsx-Supplementary_file_1A-Supplementary_file_1A
Caption: In the general analysis, we identified 50 independently significant copy-number:gene-dependency interactions (q < 0.25; **Supplementary file 1A**)  Supplementary tables.(A) Results of copy-number associated dependencies. (B) Results of CYCLOPS gene analysis. (C) Frequency of genetic SF3B1 alterations in cancer. (D) KEGG Pathways Enriched from significant candidate CYCLOPS genes. (E) Significantly differentially expressed genes after SF3B1 suppression in SF3B1neutral and SF3B1loss cells. (F) Summary of KEGG pathway enrichment from differentially expressed genes in each class (SF3B1loss or SF3B1neutral) from genes in Supplementary file E. (G) Significantly differentially expressed genes after enhanced SF3B1 expression. (H) PCR primer sequences used in this study.DOI: http://dx.doi.org/10.7554/eLife.23268.019

Genes (14): PTEN TP53 NF2 APC IKZF2 FAT1 RB1 STK11 ARID1A SMAD4 PRKN ATM KMT2C CDKN1B
Column: elife-23268-supp1.xlsx-Supplementary_file_1B-Unnamed_10

Genes (403): ZNF90 PHB1 SNRNP25 RPS19 RAN RPS15A SLCO4A1 HNRNPF ARAF DBR1 TRIR GAPDH UBR7 MRPL20 MIX23 TARBP2 RANBP1 C1D CLNS1A MAP2K3 DNAJC9 CALM2 PPA1 CCNK ZNF513 CCDC28A HUS1 MRPL10 TSLIG3B POLE3 BRMS1 E2F6 DHX8 FAF2 RPL37 RAB5B CDC37 MED28 PSMD12 SNRPD2 NDUFA9 ATP5MJ ALG3 RBM17 OSTF1 MFAP1 RPL18A ZNRD2 DDX23 ZNF692 MAP1LC3B RAD9A MAFB BAG3 GABPA TOPBP1 EAF1 ATF4 UQCR10 VOPP1 POLR1C DCTPP1 COX6B1 POLR2H NOA1 NSDHL TBC1D7 PRPF18 ALKBH4 CKS2 HNRNPR DNAJC7 RAB4A ATP6V0D1 CDC42 TTC9C ZNF622 CCNL1 CCT5 RNF44 RLF H2AZ2 DAD1 MRPL50 UTP25 PQBP1 TSN RPL27A MIEF1 MT-CO2 UQCC4 CCT3 TAF5L RPP30 TMEM45A METTL13 UBOX5 SPIN2B ETV3 RPS29 CCNE1 NARF TADA1 DCAF12 PSPC1 PKM PPIH EIF4A3 H2AZ1 ZBTB34 C1orf52 RNF103 BTG3 DDX46 TSSC4 IP6K2 ZBTB43 MRPL18 NFKBIB ZNF35 SNW1 RNPEP XRCC6 RAB11A RTF2 PLEKHM1 NUDT21 ZNF322 PRPS1 POLR2K NDUFS3 RAB1B TXN2 TAF1A PSMC4 TEN1 PPIL4 INCENP ARF1 GSK3A HMGCR PCGF1 RPS7 DHX9 UXT SRP14 RSL24D1 HNRNPA3 USP22 WARS2 H3-3A SLC41A1 EMC7 TPRG1L RNF4 FAM32A EIF3F WDR82 YTHDF1 HMCES SFSWAP SPEN MRPS23 KLHL24 NDUFB9 FAM168B TMEM109 PSMG2 ALYREF TSLIG3A PGK1 GRWD1 HDHD5 SMG8 CDC5L IGBP1 MCM5 KPNA2 RPL18 HSP90AA1 AMD1 RPS10 KDM2A GLRX5 SUMO2 ARL6IP5 APEX1 ZNF292 SZRD1 ZNF830 BZW1 CD59 NDUFA8 RHBDD2 OAZ1 PDCL NDUFAB1 WBP1L PPP1CC EYA3 NTAQ1 NDUFB4 SETD1A RNF25 POFUT2 MSL3 EIF4B PPP2R1A RPL7 VPS26C HAT1 PCMT1 COA5 NEDD4L NSA2 SRRM1 MSMO1 HPS6 PCBP1 MRPL42 NLK MAGT1 DUSP12 UBE2W CDC50A TMEM9B ACTR5 DPH7 LZTFL1 BUD13 VPS26A TMSB4X SNIP1 TECR MSN HNRNPLL KRR1 GRB2 ZNF629 MRPL54 RBBP5 MT-CO1 PSMC1 ADIPOR2 EIPR1 UBE2D1 DRG1 ATG4B HIVEP2 SC5D PPP4R2 COX8A ASXL2 AKIRIN2 NACA LLPH SEC61G MAGEH1 HSPBP1 ISCU FBXO22 TPT1 DOLPP1 DBI VDAC2 SNRNP27 TFB2M UGDH MED6 ZSCAN32 MRPS35 FEN1 COX6C TOR1AIP2 COA3 EIF1AD RNMT PIP4P1 EIF2S1 COX7B MED10 TMEM126A RPL38 HSPA14 WBP11 RPS28 PIAS1 EID2 SRRT RPL6 NXF1 MED17 CYB5A CCDC12 SNRPF CDT1 DDX41 PNISR TYW2 PATL1 ODR4 VCF1 NFYA ATP6V1E1 PFDN2 SH3BP4 NDUFB11 TTF1 NDUFA13 DCAF13 BCL7A LARP7 DMAP1 POLR2B ZNF180 ERH XRCC5 RASSF3 SNRPE RBM25 PIK3R4 RPS13 HSD17B10 HCFC1 BCLAF1 YKT6 MT-ND6 SPATA2 TCP1 SMG7 SPR AP2S1 ARPC5L RPL31 GNL2 PRPF8 IKBKG ADIPOR1 GLOD4 EIF3E SETD4 EI24 PPP1R16A BTBD10 ILKAP ZNHIT3 CEBPZ RPL19 ATP6V1G1 TIMM10 ZNF227 NDUFC1 MRRF RRAGB RAMACL METTL9 HNRNPA2B1 ERP29 AHSA1 RPS27A HSPA8 SLBP RPL35A FAU UQCRB ABRACL HNRNPL CDCA4 SNTB2 THG1L KCTD10 ARFIP1 SLC25A6 COIL RPS26 MGAT5 BNIP2 SNAPC4 ANKRD10 ACVR1B SF3A2 SAP18 PRPF39 MCM3 TMEM18 ATG4A FRG1 GMNN TYW3 MTRF1L ZNF350 RPS16 RBM14 HNRNPA0 SNRPD1 SNX12 POMGNT2 BTN2A1 ZNF317 MED4 SMC3 CDCA5 KDM3A
Column: elife-23268-supp1.xlsx-Supplementary_file_1E-Supplementary_file_1E

Genes (83): ZMPSTE24 VDAC3 THUMPD2 MRPL52 PSMD10 COX16 TMEM208 UBE2N DOHH ARMCX6 ACTL6A NKIRAS2 CREBZF SS18L2 ZFYVE21 MPHOSPH10 MOB2 POMP UQCR11 BCAP31 RAE1 POLR2F TPRKB TMCO1 CLP1 UFD1 TFIP11 PES1 PPIL3 SNRPG TRMU CNOT8 GET3 ENY2 PSMD6 NDUFAF1 ZNF473 VCPKMT BANF1 TUSC2 WIPI2 BUB3 FCF1 ANAPC11 WDR83OS POP4 PSMD14 CTDP1 CXXC1 RBX1 FAM133B AURKAIP1 NRBP1 RPF1 MBD1 MAP1S C18orf21 TMEM70 POP7 SLC39A9 CPOX YWHAB CWC25 MRPL32 COX5B SKP1 EMC6 KLHL18 PHF5A NCBP2 CSTF1 SNRPC TIMM29 ATP6V1D SNRPB PFDN1 GTF2B MRPL55 PSMB3 TRMT10C RBM42 BUD31 ATP5PF
Column: elife-23268-supp1.xlsx-Supplementary_file_1E-Unnamed_1

Genes (275): LRRC47 TANK RAC1 C6orf47 PSAP NDUFA6 RNF185 NCKAP5L CHMP4B EMC4 CETN2 RBM27 ZNF766 PDCD4 CHMP1B GTPBP3 TMUB2 MBIP APMAP CD99L2 ATAD3B PRELID1 MTMR3 PGAM1 ATP5PO MED18 INTS13 SDC1 RETREG2 TRMT1 SNRPB2 SRI ATG12 REXO1 OGFR USPL1 COX7A2L MRPS28 PAIP2 TNFRSF1A C1orf122 RPP40 BCL2L12 NIFK POLG2 TWF2 ANKHD1 RNF13 LSG1 YWHAQ ANAPC10 THAP1 MTMR12 ZZZ3 CDK5 WDR45B PRELID3B SDHAF3 ZBTB9 MRPL47 PSMA7 PSMC2 ATP6V1B2 HDGF BIRC5 ELL TRIM11 RPL26L1 VAPA CWC15 CINP SHOC2 VTA1 TIMM8B ARPC4 UBE2L3 INTS12 SYF2 TIMM21 KTI12 CHMP2A CWF19L1 PDRG1 CNBP TTC1 PSMB6 ARK2N GLO1 APP AFMID HERPUD2 ZNF394 MAPK8 TRIM25 NAA50 GUK1 NDUFA12 RNF135 WHAMM CRIPT TXNL4B NDUFV2 BSG FHIP2A KCTD5 SRFBP1 GLRX2 TXNL4A MTERF3 CD99 TRAPPC5 NDUFS5 RCE1 MRPL22 SDE2 FIS1 ZNF212 FAM174C SEC61B SLC9D1 MITD1 ATP6V1F HARS2 DNAJB2 BAG4 SCO1 TM2D2 SNRNP70 RBM33 UBL5 CHCHD7 TATDN2 PRPF3 PGS1 MAX SHCBP1 NDFIP1 ZSWIM8 CGRRF1 SSU72 SMIM20 CSNK1G3 SUGT1 TMOD3 TSC22D4 PDXP WDR53 RAB18 DERL2 ORMDL1 COX7A2 ABHD5 SNX15 BROX RAP1B CREB3 GCC1 MAD2L1BP PTRH2 ATG4C C19orf53 GID8 RP9 FUCA2 LAMP1 ELK1 LAPTM4B UQCRQ KMT5A DHX34 NDUFA11 TGOLN2 BCL10 COPS9 HSCB RAB5C SMN1 MIMS1 CPTP SPTLC1 YTHDF3 TJAP1 WRAP53 CCT8 BCS1L TOB2 FRAT2 ARL3 SPTSSA PLEKHB2 NABP2 PARK7 EOLA2 SF3B5 PFN2 AP1AR TBCCD1 MRPL51 CDC26 LENG1 ETNK1 SNX3 MORF4L1 STRAP SLC61A1 DPM3 ETV5 NDUFB6 RETREG3 TMBIM6 SAP30L CNOT7 EMC8 CANT1 FKBP7 RAB5IF DCTN3 SLC25A46 AHDC1 EXOSC4 NDUFB3 GHITM WDR74 TUT1 PNO1 TTI2 NDUFA1 MICOS10 PEX39 MRPS22 USP10 PARL BCAS2 SPCS2 XPNPEP3 RPS19BP1 LSM3 GRPEL2 SGTA COMMD1 PSENEN SCNM1 KLHL7 WDR75 MUL1 LZTS2 MYNN MMADHC CSNK1G2 TBPL1 NUDT16L1 AKAP17A MBD2 TIPRL ATP6V1H SDHC LAMTOR4 NICOL1 CLINT1 RIMOC1 ATP2B1 NUDT19 MRPS12 PTP4A2 DNAJC15 CHIC2 PRDX4 E2F3 SDF2 DGUOK TMEM248 OXSM KMT5C TDP2 GPN3
Column: elife-23268-supp1.xlsx-Supplementary_file_1E-Unnamed_2

Genes (290): ATP4B HSPA6 TENM4 ATP1A3 C12orf42 BBOX1 COL25A1 PGAP6 DPPA2 SLC13A3 ZNF679 SLC35A5 BMP4 CENPU CATSPERE RFX7 RABGGTB PCDHGA6 OC90 SGF29 UNC5D ADGRV1 HBE1 VDAC1 MACF1 IFT46 SMIM17 PSG9 OR4D1 FZD2 ZNRF1 EOMES CHGA LMAN1L CTBP1 P2RY14 ALG1 OASL PDAP1 OR1L8 HLA-DRB5 ZNF493 EDN2 PLCG2 MLLT1 TRIM65 XAF1 ADORA2B NMNAT2 MANSC4 NPTX2 ZDHHC20 CKAP4 SPRN RPL13 PRMT8 DNAH17 SEC16B AKR1B10 GOLGA8R CCNA2 NOP2 GOLGA8J HELZ2 CNPY1 PTGR1 ARPC2 MDM2 RCSD1 KRT14 BEND3 BRAT1 DNMBP DCLK3 TWF2 C1orf122 FAM124B BHLHE23 NKPD1 PSG3 ZBED1 GJA1 TBC1D24 APOA5 KANK1 KLHL25 IFTAP ELAVL4 WNT10B ZNF263 NOL6 PDZD9 B4GALT4 POLR3E BTNL9 PRKAG2 CCDC86 MMP17 OFD1 GTF2E1 POLR3G C11orf87 TMEM139 BCL6B BEX5 CSRP3 RIC8B OR11H12 JADE1 PLK5 NEDD9 SLC19A1 KCNV1 BCCIP LRP1B PRPF3 OAS2 SCN1B DPY19L1 USP39 MATCAP2 PTGER4 PIK3IP1 TNFRSF1A OPN4 CSAG3 HTR6 LAMC3 ULK4 MLF1 LPAR3 DONSON BCL9 ESYT3 P2RY1 APBA1 CADM4 S100G ZNF672 EIF2S3 PRAG1 ZP1 PTGES3L PKD2L2 VDR ITGA5 DEXI ACTN1 ATP8A1 CNTNAP3 UBN2 MRPL15 DNAJC9 RTL1 EMP1 UBTD1 SCO1 SLC27A1 PLEKHG7 MRTFA TBC1D3C RAB30 DNAJB1 LRRC63 TUSC2 TEAD4 FAM186A SOSTDC1 CORO1B SLC6A14 ADAT2 LYPLAL1 APBB1IP MPC2 RASL11B SF3B1 PLAC8 PRMT9 SFRP2 TMEM178B RRM2 RND3 CWC15 SELE DCUN1D5 CCL5 THUMPD2 WDR13 KRTAP19-1 SKI UGT1A8 AOC1 PAK4 MAFK PRX SLC27A2 TNFRSF21 TWSG1 CFAP91 ZBTB4 LYRM7 POU4F1 CDKN1A SERPINA3 SPINDOC SP110 PCDHA3 COQ8A TPM1 CAMLG BAIAP2 ZP4 TBXA2R CAMKV FEZ1 MTCL3 MARCHF7 CHAD STUM SSBP1 CLEC1A GPLD1 ABRAXAS1 TLR8 TIMM8A ASMTL MATK ACTN4 ENTPD4 PCDHGC5 PCDHA13 GAS6 CRYBG3 LINGO2 GABRB2 CASKIN2 DRGX POPDC3 ADAMTS14 TRIM68 GAL ADCY10 DROSHA PTTG1IP ATL1 KLHL33 AFAP1 EFCAB14 FAM111B HSPH1 MIER2 EIF4E ZNF33B TPRA1 SAP30BP HVCN1 GTSE1 BTF3L4 SSR3 SPATA17 DUSP8 NBPF10 STAB1 INPP5D CARD9 FBLN2 TRIM64 TTC9B CHMP4B IGFBP2 ZNF446 CDH22 NKX3-1 FSAF1 C2orf92 ZNF513 SLC24A4 COL21A1 CYP4F11 XPC RFT1 RAG2 ZMYND15 KIF17 CALHM2 SLC1A3 MAEA MAB21L2 TSPAN9 GTF2A1L
Column: elife-23268-supp1.xlsx-Supplementary_file_1G-Supplementary_file_1G

Genes (48): CAMTA2 OFD1 RHOA CENPO MAEA GIGYF1 BCL2L11 SLC9A4 TMED9 PPP2CA DGKE SLBP GRB2 TAF1D PIH1D1 EZH2 TKFC SLC35G5 TPI1 TMPO MTERF4 CCDC93 NCAPG RECQL5 RNF44 CXXC1 CLPTM1 PDAP1 HNRNPM DET1 SAE1 LCN10 CA9 NDUFAF7 TTC12 PPP3CC JRK B4GALNT3 CASC3 C8orf82 LPIN1 TFDP1 LRP2BP TXNDC11 CLU CCDC150 ZBED5 TUBGCP6
Column: elife-23268-supp1.xlsx-Supplementary_file_1G-Unnamed_1

Genes (245): SPATA25 EREG MCM3 TXNIP APH1B TBL3 ZNF729 KLHDC1 CRACD FLRT1 AKR1C4 WDR53 STPG3 OTUD1 UCP2 IGSF10 PRKACA ZNF510 ZNF578 LRRC56 PIGV MAGED1 APOL2 CCNE1 LMLN CHN2 TMEM178A GRHL1 HIPK4 RNF8 COQ9 CDK20 SMAD7 GLIS2 LRRC59 VSTM2A GAS2L3 KCNE4 YY1AP1 TOLLIP DUSP23 ABCC6 RASGRP2 DUSP3 ODAM BCL2A1 SERTAD2 GTF2E2 MAN1C1 ARHGEF28 PASD1 CCL22 SLC52A3 HIRIP3 MCF2 DAP VCP ARHGEF19 PRPF40B DUSP7 MTURN GFOD1 UAP1L1 CDK8 NOP16 FKBP2 GBGT1 IMPG2 ASPSCR1 C1orf141 AP5Z1 CLDN9 TOP1MT HPR HNRNPH2 SKA1 EEF2 GYS1 SYT11 P2RY8 KMT5A ZBED8 LGI4 NRG2 RETREG2 ODAD1 NAF1 KRT78 PPP1R3F ACR SLC38A7 SGMS1 TPRN TMTC2 TNFRSF19 FMN2 RIMBP2 PLPP7 RIPPLY3 SYT16 MYEOV CCDC137 MUC13 ZNF791 PPP1R7 MAPK8IP2 SLC67A1 DYNLRB2 PAQR7 B3GAT2 ZBTB6 FIZ1 POLL PSCA EMP2 B4GALT1 NFATC4 PLA2G2A RAB20 ORC1 USP3 PSMD1 ARMH2 KRT20 EFCAB6 C14orf93 HSD11B1L OR2B6 MCCC2 SQLE SELP PGM3 MBOAT1 CPEB1 LPIN2 ELF5 PHF21B RAB8A KBTBD8 NELL1 MED10 STUB1 STIL KANSL1L C3orf18 CNNM2 USP35 KCNJ11 NCKAP1L HILPDA NRBP1 CLMN TCOF1 MYO7A PDCL DNAJB11 KIF23 STON1 CLIC6 FZD9 PITPNM3 H3C6 FBLN5 ERCC6L PGR CRELD2 ERICH6 S100A5 RNF10 ESCO2 SHF CCL5 CLMB DAGLA PYM1 BIN2 TBXA2R SALL4 FABP2 SLC7A6OS SYN2 PHLDA1 POLR3H ZNF205 FMR1NB IFI27L2 FAM13C SPECC1 KIFBP IMMT C8orf82 UBC ALKBH5 SEMA4A TRIM55 SHC1 TAS2R3 CABP4 DNASE1L3 LRFN5 FGFR3 EBF1 SI KIAA1328 MED27 LRRK2 FOXRED2 IFI44L PSMB11 GATA2 POU5F1B TIPE3 DCDC2B SEMA3E TKTL1 RHBDD2 NLRP9 FOXC1 GCNT4 FANCG IRS2 EBF3 MAPK3 PRH1 RTF2 EID1 DHH CSNK1E PLCXD3 RNLS CAPN13 EML6 SLC43A2 TEPSIN ECE1 PCSK4 ZDHHC5 SEPHS2 ARMH4 PRCC GSTA2 MSL3 ZNF596 CHAC1 TNFAIP1
Column: elife-23268-supp1.xlsx-Supplementary_file_1G-Unnamed_2

Genes (11): MYH9 AARS1 RPS18 MCL1 MKNK2 DNAJB1 SLC7A5 RPS8 CELSR1 CALR SF3B1
Column: elife-23268-supp1.xlsx-Supplementary_file_1H-Supplementary_file_1H

Paper: PMC5357138
